Source: Rummagene, which extracts columns of genes from supplementary tables. Genes are given as human symbols even where the study used another organism, and not in the table's order.

Genes (11): CAPRIN1 EIF4A3 FMR1 FUS GAPDH IGF2BP1 IGF2BP2 IGF2BP3 LIN28A UPF1 ZC3H7B
Column: WJG-28-4973.nxml--Unnamed_0
Caption: The sequences of all primers, including those specific for GAPDH, are listed in Table **3**  List of primers used to detect mRNA expression of long noncoding RNA binding proteinsGAPDHUPF1eIF4AIIIIGF2BP1FMRPLIN28IGF2BP2FUSZC3H7BIGF2BP3CAPRIN1

Paper: PMC9494930
